Source: Rummagene, which extracts columns of genes from supplementary tables. Genes are given as human symbols even where the study used another organism, and not in the table's order.

Genes (6): CCL11 CCL3 CCL4 CCL5 CXCL16 CXCL9
Column: 41467_2025_61439_MOESM6_ESM.xlsx-Fig_1f-Unnamed_1

Genes (6): CCL3 CCL4 CCL5 CX3CL1 CXCL16 CXCL9
Column: 41467_2025_61439_MOESM6_ESM.xlsx-Fig_8j-Unnamed_1

Paper: PMC12229637
